Source: Rummagene, which extracts columns of genes from supplementary tables. Genes are given as human symbols even where the study used another organism, and not in the table's order.

Genes (40): ALDH18A1 ALDOC ASS1 CBS CTH ENO2 FASN FH G6PC1 GCLC GLS GLS2 GLUD1 GLUD2 GLUL GPT2 GSS HK1 HK2 IDH1 IDH2 IMPA2 ISYNA1 MIOX P4HA1 PANK1 PANK3 PFKFB1 PFKFB4 PFKL PFKP PGM1 PGM3 PKLR PYCR1 SLC2A2 SLC2A3 SLC7A11 SLC7A2 TPI1
Column: nanomaterials-12-01762.nxml--Gene_Code
Caption: metabolic pathways, in which many of the altered metabolites previously found were also involved (**Table 2**)  Altered transcripts found in HepG2 cells exposed to 5 μg/mL of AgNPs for 72 h by the transcriptome approachPFKPHK1PFKFB1GCLCENO2SLC7A11GSSMIOXSLC2A3GLS1GLS2CTHTPI1PGM3INO1PANK3FHIDH2PFKLCBSGLULHK2P4HA1IMPA2SLC7A2PYCR1FASNIDH1SLC2A2PKLRGLUD1GLUD2PGM1ALDOCASS1ALDH18A1GPT2PANK1PFKFB4G6PC

Paper: PMC9146515
